Paper: PMC11082409
Gene lists read by software from the paper's tables and supplementary files (Rummagene). Names were converted to human gene symbols, whatever the organism studied; row order is not kept.

Column: mmc6.xlsx-Proteins-Table_S3_Detailed_information_on_the_233_DEPs_between_the_IUGR_twin_and_the_normal_cotwin_placentas
Genes (229): AFG2A, BCL7C, F13A1, GIMAP1, ASB17, SNX17, VIM, EMG1, SERPINE2, RC3H2, MCCC2, TBX3, FOLR2, CYP11A1, SLC27A2, TMBIM1, NDUFB1, PSIP1, LPIN3, TXNRD1, ARHGEF6, MT-ND3, ERVW-1, HMGN3, TIMP3, RFTN1, SUGP2, GADD45GIP1, ZNF2, ITPR3, CALHM5, SCIN, NDUFS7, BTNL9, NNT, DDX49, TP53I11, SLC35A1, TOMM5, NAALADL2, COX7C, RPA2, CDH13, GNL3, MYO1B, RBM3, PDLIM4, HIP1R, CORO1A, NDUFB3, PCNP, ASAH1, MAP4K4, LAMA2, POLR2I, SPINT1, HNRNPD, CRTAP, MPZL1, PPM1F, LIMCH1, CARS1, NPPB, GC, TMEM123, ELMO3, TUBB8, EPS8, PSG4, FBLN1, ALDH5A1, FN1, SYNE1, RBM12B, CAMSAP3, SMG9, CDKN1C, CROT, FLT1, PARP1, EFNB2, MTSS1, TTC7A, VPS36, GNB1, ZBED2, RPL15, GNG5, UFC1, CA4, LTBP1, LGALS1, BABAM2, SDCCAG8, NDUFB7, HDAC5, STRBP, MRPS14, CDC16, CELSR1, BTN2A1, ACOX1, TFDP1, INHBA, FES, GFM1, SCP2, AGTR1, MT-ATP6, TUBB, DENND1A, HMGB3, RIPOR2, NRP2, PROCR, MAP3K20, EFHD1, COXFA4L3, RHOT2, METAP2, RPAP3, ADD3, ZNF687, SRPK2, DNAH3, ITGA9, RASA4B, SCARA3, ERO1A, KCTD21, ZDHHC20, EPHX1, MTDH, LAMC3, PEAK1, PLAC9, IKZF1, DGLUCY, SYT10, MGST3, FAM177A1, MAN2B1, INTS4, SDR39U1, TSPAN31, NFU1, FCER1G, CSK, GPX8, SLC26A2, ERI3, MYORG, WDR20, WDR59, MT-CO2, SLCO2A1, MRPL53, COX7A2, LPCAT2, COX6C, OXA1L, LPL, EI24, RSL1D1, PAXX, FKBP10, ADAM23, LMNA, CRIP2, CYB5A, CPT2, OSTC, RPL37, HSD17B2, NIBAN2, MRPL15, AMOTL2, EBI3, STBD1, H1-2, CD163, CHIA, DNAJB4, MSH2, CRIP1, SLC38A2, CLDN5, SRSF9, EFEMP2, MEST, HSPBAP1, SCARB1, AGT, GTF2IRD2, LLGL1, RCN1, GLRX, ITCH, PRG2, B2M, ANPEP, DFFA, TOMM70, KRT19, ANXA4, TAC3, ALPP, PLEC, ALDH3B1, ZIK1, IMPDH2, FCGR1A, LRP2, ALOX5AP, ATP5IF1, FABP4, COX4I1, GPHRA, SIGLEC6, ASPH, SNX18, EIPR1, SIPA1, MISO1, PPP2R5A, PAPPA2, AOC1, MTFR1L, JAK1

Column: mmc8.xlsx-Genes-Table_S5_The_top_50_differentially_expressed_protein-coding_genes_between_the_si-MTDH_group_and_the_si-NC_group
Genes (48): SLITRK6, CCN6, CDK14, TPM4, LGI2, PCDHB12, FGFBP1, ARL14EPL, HBEGF, RIPOR3, NLRP3, H4C12, CYP1B1, FRK, IFITM2, GBP4, CACNA1G, P3H2, ELK3, TNFRSF9, RYR2, IL4I1, TRAF1, LIPC, PSG3, WAS, FTCD, PKDREJ, UNC5A, NAIP, ECI2, CSF2, TMSB15A, PTPRB, CCL5, CP, PLCL1, ZNF616, THSD7A, SULF1, CCIN, LEO1, CFHR1, KRT33B, AKR1C3, SLFNL1, MTDH, BHLHE40

Column: mmc8.xlsx-Genes-Unnamed_1
Genes (47): CYP1B1, NAIP, H4C12, WAS, RIPOR3, PLCL1, SLITRK6, TRAF1, CDK14, CCL5, CP, MTDH, RYR2, FTCD, UNC5A, NLRP3, FGFBP1, CCIN, PKDREJ, LIPC, TMSB15A, THSD7A, ARL14EPL, IFITM2, TNFRSF9, IL4I1, PSG3, CFHR1, CCN6, PCDHB12, ZNF616, ELK3, GBP4, KRT33B, CSF2, ECI2, LGI2, FRK, LEO1, PTPRB, TPM4, AKR1C3, CACNA1G, HBEGF, SULF1, P3H2, SLFNL1

Column: mmc9.docx-0-Table_S6_List_of_primers_used_for_quantitative_real-time_PCR
Genes (5): METAP2, VIM, EFNB2, GAPDH, MTDH
